Gene lists read by software from the paper's tables and supplementary files (Rummagene). Names were converted to human gene symbols, whatever the organism studied; row order is not kept.

Genes (8): NAIP, NOD2, GAPDH, CIITA, NLRP1, NLRP3, NLRP7, NOD1
Column: fvets-11-1384386.nxml-Table_1-Gene

Paper: PMC11188467
